Source: Rummagene, which extracts columns of genes from supplementary tables. Genes are given as human symbols even where the study used another organism, and not in the table's order.

Genes (260): MYO1E, SACK1H, CDKN2A, CDKN2B, NR4A3, PIR, UST, SYT17, FOXP2, IQGAP2, DMKN, TKFC, ALPP, FKBP10, PAPPA, PRR5-ARHGAP8, FGF2, HOXA6, STEAP4, COBL, RDH10, STOM, SLC1A1, CBS, C1QTNF6, GLP2R, ACP3, DAB2, SNURF, SLC27A2, OXCT1, HOXC10, IGF1R, FBLN5, AKAP12, PON2, SERPINE2, FOCAD, KLRC4-KLRK1, NNMT, FA2H, KRT17, NETO2, HOXB6, RASIP1, RYR2, TWIST1, H4C9, SLPI, PCSK9, ANPEP, MCAM, SULF2, ASS1, CDK18, TC2N, PLA2G4A, H2AC7, H3C8, GSTT1, PDGFA, SLCO4A1, SVEP1, PNPLA3, PIK3C2B, DIO2, DUSP9, PTGFRN, ZNF300, KCNK1, PERP, EEF1B2, FGFR2, EYA4, DDIT4, FOXC2, ZNF597, GYPC, HOXC11, WNT10B, H3C6, USP2, SEL1L3, DIXDC1, IL17RB, MTARC1, TMEM52B, STON2, ALPG, UNC5A, PCDH7, PHGDH, GLT8D2, ADAMTS1, HR, GJC1, H2AC8, BAG1, SLC16A6, MEIS1, CGA, PRR5, TFAP2A, P2RY6, TNFSF9, NUDT7, AR, POPDC1, NPR3, HPDL, MYPN, NF2, MSI2, TMLHE, CDH2, DUSP1, CPVL, PDE9A, LPL, PKDCC, H3C11, HOXC6, TOB1, EPGN, P3H4, CNTLN, H2BC9, SERPINI1, FGFR4, KLHL9, RAP1GAP2, TRIM29, SFMBT2, NDUFAF1, SYNGR1, HOXB7, TNS1, MAN1A1, INHBB, ROR2, MISP, DMD, CRTC3, CIB2, DSP, PCSK6, CRISPLD1, GDAP1, SCUBE1, POR, PLAGL1, TMTC1, TENT5A, PDE8B, SEMA6D, HOXC9, STRA6, ATP6V1C2, SLC19A1, CDH5, HOXA10, RGS2, RAET1E, TNS4, GRAMD1B, CD24, PDE3B, SMOX, DLL3, SEMA5A, C1orf115, RHOB, SRGAP3, HS6ST2, SH3PXD2B, CSAD, HOXC13, MPP7, SCD, H3C4, DSC2, PLCB1, ROBO1, AIF1L, FSCN1, GPR37, PELI2, SLC16A1, LYPD3, TRAF4, SNRPN, ADRA2C, KLRK1, OLR1, HOXA9, MAL2, ADA, S100P, HOXA3, PDCD4, SLC22A3, PDE4D, MOB3B, ELF3, ARHGAP28, RARB, HOXA5, CD109, H3C7, AQP3, ITGB8, HOXA7, ADARB2, KYNU, NEURL1, FBLN1, EEF1A2, MCF2L, DEPDC7, ENG, CORO6, TSPAN13, GNAL, ST14, ALDH5A1, SLC43A2, PTGS1, NR2F1, OSBP2, IGF2BP1, CEMIP2, GDF15, CASP9, NF1, H4C5, EGR1, SEMA3A, NXPH4, COL5A2, FGL1, TBX3, TPM2, MTAP, GRAMD4, FOS, FOXA1, SLC1A3, WNT5A, TMOD1, NUP210, STC2, HOXC5, FHDC1, SLF1, MAP7, HOXC4, TNNC1, SGK1, GDA, PLEKHG1
Column: oncotarget-06-34087-s002.xlsx-Table_S2-Gene_Symbol
Caption: most significant pathways modulated in Tat-SID treated cells compared to Tat-Scr (Table 1 and **Tables S1**)

Genes (578): CDKN2C, SOX4, MEF2D, STAT5A, RPS6KA2, PTGS2, SUZ12, PTGS1, HSPE1, CLEC11A, MED1, TGFBR2, CD24, MAP2K7, IRS4, NPPA, PTEN, ADRA1B, MT1E, IKBKB, OXT, GIP, POU2F1, WNT1, ASXL1, MECP2, AR, PBX1, NCOA1, PA2G4, HIF1A, NR2F1, DRD1, MYC, RPS5, CHRM1, ZBTB17, TH, TOR2A, CYSLTR2, USF1, FAF2, UCN2, PSMC3, ADRA1A, NPY, NONO, S100A11, MAPK8, GNA15, NRG1, LHX1, RLIM, BMI1, AKT1, NEU3, HDAC2, HDAC1, KLF12, PDGFRA, RETN, TAS1R3, APP, F2R, TAS1R2, CCN5, SLC1A2, IRF8, NCOR2, DICER1, SP1, EPGN, CREM, TGFA, LRP1, CYP2C9, HCST, KNG1, CUX1, ACOX1, DIDO1, NFYA, MT1H, EID2, MAD2L2, NR1I3, RARA, ETV4, ID1, BMP6, IRS1, TOX4, IFNG, RAD54L2, FGF2, DACH1, GPR68, IL1A, GAD1, CTNNB1, SKIC8, MBD3, CDC73, CCL5, FKBP1B, HOXC6, WNT3A, NUCB2, NANOG, GATA4, FANCA, ELK1, PLCB4, BUB3, EIF2AK2, TFAP2C, PTPRJ, ANKS1A, MTPN, PDIA3, NF1, KLF6, PPARA, PPARD, PLCD1, PRKG2, NCOA4, PLCG1, HGF, PROS1, TNF, ZNF217, RALA, ADIPOQ, TBP, NR4A1, IFNB1, ASB2, ARHGAP18, PROM1, FSHB, MICA, IRAK4, GCNT1, FOS, GNAQ, AGRP, MGAT5, FOXO3, TWIST1, MAPK8IP1, PROK2, TRH, FGF14, IGF1, PPY, CPEB2, TGFB3, RAB5B, DSP, NTRK1, FOXO1, KLF4, RPLP2, AZGP1, PTHLH, HOXA13, UBE3A, MAP3K1, PKD1, OMG, AREG, GPBAR1, ID4, ZEB1, RAB7A, RARG, INSR, MEF2A, RND2, KLB, MRTFA, RPS6KA4, GRM2, IKBKG, SP3, REM2, ARHGDIG, CACNA1D, FOXF2, GNA13, SP2, FOXL2, NFAT5, NOX5, LRP5, PHF19, RAP1GAP, DLC1, AFP, PKNOX1, SSRP1, PIAS2, ARTN, CYP19A1, SFTPA1, FOXP3, MSX2, NR1H2, DLX3, ARAF, STAT3, PBX2, GSC, NR3C1, TRIB3, PEX19, RPS15, TFDP1, KMT2A, TCF4, THRA, TEAD2, RNF20, ATF7IP, EGR2, SMAD3, ESR1, PPP5C, PTH1R, TERT, TASP1, PRKCA, ARHGEF11, TRIM63, IL13, CDKN2A, BMP15, HRAS, NGF, NPAT, CREB1, ZMPSTE24, MED17, IRS2, MTF2, TCF7, NFYC, PTPN11, RPS18, COL18A1, CELA2A, F10, FSHR, HTR7, RPL11, RAC1, FZD2, TGIF1, HELLS, SPRY2, RAE1, MAPK14, LEO1, NEUROG3, RPS6KA5, SOX9, CGA, SRF, PAF1, JUN, ELL, CCL3, EP300, XPA, BRD2, CREBBP, SATB1, ADM2, SMARCA4, IFI16, ITSN2, CEBPA, WNT7A, MAPK8IP2, TRIM16, ARHGDIA, LHCGR, TFAP2A, GRK2, CFTR, EZH2, AMHR2, SAFB, CHRM2, AKAP13, BSCL2, SERPINE1, KMT2C, FGFR1, CCHCR1, MYOD1, PAX7, ADRB3, CCKAR, NFATC3, NPC1, NCOA3, SUPT16H, KLK4, SCAP, PRDM1, EMD, CD244, SSTR2, APC, HOXA7, PIK3R1, BCKDHA, ZBTB7A, IL1B, A2M, PDE6B, HHEX, RHO, AHR, ATP1A2, NKX2-3, POMC, PHC2, BTG3, FOSL1, GRB10, DAB2, LHX2, TCF12, COL7A1, CHUK, OGA, RELA, DMTF1, EDN1, CTNND1, FGF8, CAV1, NPS, RNF8, STAT1, CTR9, SRC, LIPE, HDAC3, GPER1, NR0B2, NTN4, HOXB3, SF3B2, FOXO4, EGF, PTGFR, ACIN1, BCAN, ETS1, OPRK1, SIRT1, SMYD3, RXRA, CYSLTR1, EPAS1, BRCA1, YEATS4, LYL1, UTS2, GPC1, OSM, SOX2, IGFBP2, FHL2, CCND1, SMAD4, NUPR1, TP53, PLA2G6, TGFB1I1, FGF4, ERBB3, NFKBIA, LEF1, INS, CST3, SCN7A, HNRNPA2B1, ESR2, ERBB4, ELK4, MZF1, IL2, BCAR1, GFRA2, KDM5B, E2F1, ARRB1, UBE2V1, SKIL, ACVR1C, HCRT, CDCA2, HNF4A, TREM1, PTGER4, FOXF1, ADCYAP1, HTT, TWIST2, F7, PUS1, RAMP3, NFKB1, NCOA6, SCN1B, MEN1, MBD1, GNRH1, VEGFA, RNF2, ATF4, HOXD3, FGF19, NR3C2, MEF2C, B4GALNT1, CALR, TBPL1, RB1, MLXIPL, MAP2K1, CITED2, CRABP2, NREP, KMT2D, TAX1BP3, TNFSF11, SBDS, SOD1, SS18, AGTR1, CDH3, GALNT6, CALCA, RPL12, NR2F6, GNL3, PRKCE, ATM, JUNB, FOXL1, TGFB1, PTH, RARB, GLI1, POU4F3, SREBF1, GHRL, KIFAP3, TP73, ZNF202, CDK4, MUC4, SNAI1, GNG7, CEBPB, EGFR, GRAP, DKK1, EDN3, HTATIP2, JAK2, MYD88, TGFB2, SPINT2, ERBB2, RPS12, DCN, TAF7L, HMGA2, CHRM3, PMEPA1, NPM1, KRAS, GABRG2, NFIC, RPS11, SRRT, CCR5, POU5F1, DTNB, CRH, ATF2, TP63, GPS1, EPHB1, LHX4, DUSP1, F2, SEMA7A, PENK, SYVN1, GPBP1, CLCA2, PHF1, MAPK12, ZEB2, RBL1, RAET1E, LMCD1, NR2C2, CBX8, INSIG1, DRAP1, NAB2, DMRT1, RPL35A, BDNF, ADRA1D, SOX10, MAPK1, UPF2, FOXA2, NEDD9, PITX2, SND1, RAC2, RING1, PSMA7, EGR4, COMMD3-BMI1, CIP2A, PPP3R1, CNTF, EAPP, AGT, F2RL3, RRAD, INHA, MAPK3, HNF1A, GDF3, C1QL1, SPTBN1, MAP2K5, GFRA1, NFYB, STAT5B, EGR1, ELK3, FST, REN, YY1, ARHGEF17, PPP1CA, IL6, MARCHF6, KSR1, HOXD4, NGFR, MAPK15, NCOR1, TERF2, RAF1, MFGE8, CCK, ETS2, NRIP1, COMMD1, SMAD2, NMB, HOXA10, ARHGEF28
Column: oncotarget-06-34087-s005.xlsx-Table_S6-Upstream_Regulator
Caption: −2.6 and SMAD4 (z score: −2.2), four major inducers of EMT (Tables S5 and **S6**)

Genes (10): EGR1, FGFR2, TWIST1, PIK3C2B, WNT5A, WNT10B, FOXC2, CDH2, FGFR4, FGF2
Column: oncotarget-06-34087.nxml--Gene
Caption: Consistent with our previous results obtained by stably expressing SID peptide [**1**]  List of genes involved in EMT that are downregulated in MDA-MB-231 cells treated with Tat-SIDCDH2EGR1FGF2FGFR2FGFR4FOXC2PIK3C2BTWIST1WNT10BWNT5A

Paper: PMC4741438
